Paper: PMC7866632
Gene lists read by software from the paper's tables and supplementary files (Rummagene). Names were converted to human gene symbols, whatever the organism studied; row order is not kept.

Column: 12885_2021_Article_7837.nxml--Gene_symbol; 12885_2021_Article_7837.nxml--genes
Caption: ROC curve, and their 95% confidence interval (CI) of AUC were shown in Table **2**  AUC (95% CI) of the 15 screened gene signatures in Time dependent ROC analyses1-yearCD226KLRD1KLRC4-KLRK1IL2KLRK1ITKSPNSLAMF1CD1CFASLGCD40LGTBX21IL7LATITGAX
Genes (15): CD1C, CD226, CD40LG, FASLG, IL2, IL7, ITGAX, ITK, KLRC4-KLRK1, KLRD1, KLRK1, LAT, SLAMF1, SPN, TBX21

Column: 12885_2021_7837_MOESM3_ESM.docx-0-ADH7
Caption: Then, we screened the overlapping genes between upregulated DEGs and the gene datasets (Table **S1**)  Additional file 3 Table S1. The overlapping genes between the upregulated DEGs from the high vs low immune score groups and the gene datasets
Genes (41): AIRE, APBB1IP, B2M, BCL11B, BTN3A1, CA4, CARD11, CCL11, CCL19, CCL21, CCL24, CCL5, CCR1, CCR4, CCR5, CCR6, CCR7, CCR9, CD14, CD163, CD19, CD1C, CD1D, CD2, CD200R1, CD200R1L, CD209, CD226, CD244, CD27, CD274, CD28, CD33, CD3D, CD3E, CD3G, CD4, CD40, CD40LG, CD48, CD5

Column: 12885_2021_7837_MOESM3_ESM.docx-0-CD69
Genes (41): CD7, CD74, CD79A, CD79B, CD80, CD83, CD86, CD8A, CD8B, CLEC4D, CLEC4E, CLEC7A, CRTAM, CTLA4, CXCL10, CXCL13, CXCL9, CXCR3, CXCR5, DKK1, DNAI2, DOCK2, DOCK8, EBI3, EOMES, EPHB6, FASLG, FCER1G, FCER2, FCGR3A, FCN1, FCRL6, FGA, FGG, FOLR2, FOXP3, FUT7, GP1BA, GPR18, GPR183, HLA-DRB1

Column: 12885_2021_7837_MOESM3_ESM.docx-0-HLA-DRB5
Genes (41): HLA-E, ICAM1, ICOS, IFNB1, IFNE, IFNG, IGLL1, IGLL5, IL12B, IL12RB1, IL12RB2, IL13, IL15, IL17A, IL18BP, IL18R1, IL2, IL2RA, IL2RB, IL2RG, IL31RA, IL36RN, IL6, IL7, IL7R, IRF1, IRF4, ITGAL, ITGAX, ITK, KLRC4-KLRK1, KLRD1, KLRK1, LAG3, LAT, LCK, LCP1, LEP, LILRB1, LY9, MS4A1

Column: 12885_2021_7837_MOESM3_ESM.docx-0-NKX2-3
Genes (42): NLRC3, P2RX7, P2RY12, PDCD1, PIK3CD, PIK3CG, PKHD1, PLA2G2D, PLET1, PTGER4, PTPN22, PTPRC, RSAD2, SELL, SELP, SLA2, SLAMF1, SLAMF6, SPN, TBX21, TCF7, THEMIS, TLR8, TMC1, TNF, TNFRSF13B, TNFRSF13C, TNFRSF4, TNFRSF9, TNFSF14, TNFSF18, TNFSF8, TREML2, TRPM8, TXK, VAV1, VCAM1, WAS, WNT1, WNT10B, WNT7A, ZAP70
